Paper: PMC11233881
Source: Rummagene, which extracts columns of genes from supplementary tables. Genes are given as human symbols even where the study used another organism, and not in the table's order.

Column: main.nxml-Table_1-M6A_regulators
Genes (7): ALKBH5 FTO IGF2BP1 METTL14 METTL3 YTHDF2 YTHDF3
